Paper: PMC12606802
Gene lists read by software from the paper's tables and supplementary files (Rummagene). Names were converted to human gene symbols, whatever the organism studied; row order is not kept.

Column: 12935_2025_Article_3976.nxml-Table_2-Gene_name
Genes (10): TBK1 ANXA6 IRF3 MX1 GAPDH STING1 ACSL4 CTSB IFIT1 ISG15
